Paper: PMC4368644
Source: Rummagene, which extracts columns of genes from supplementary tables. Genes are given as human symbols even where the study used another organism, and not in the table's order.

Column: pone.0121281.s003.docx-0-Unnamed_0
Caption: were run in triplicate, and three experiments were analyzed. Primer sequences are listed in **S1 Table**  Primers used for RT-qPCR analysis.(DOCX)  Click here for additional data file
Genes (6): ANG SERPINF1 CCL2 GAPDH CXCL16 CXCL12
